Paper: PMC9081840
Gene lists read by software from the paper's tables and supplementary files (Rummagene). Names were converted to human gene symbols, whatever the organism studied; row order is not kept.

Column: Data_Sheet_2.XLSX-S25-Table_S25_Information_of_ZMM_protein-coding_genes_in_different_plant_species; Data_Sheet_2.XLSX-S26-Table_S26_Expression_of_ZMM_protein-coding_genes_in_different_organs_of_C_dactylon
Caption: were polished by 161.1 Gb Illumina paired-end reads (about 160× coverage of the genome; **Supplementary Tables S1 and S2**)  Click here for additional data file
Genes (6): SHOC1 CCNB1IP1 HFM1 MSH5 MSH4 BCS1L
